Paper: PMC10014110 (part 2 of 2)
Gene lists read by software from the paper's tables and supplementary files (Rummagene). Names were converted to human gene symbols, whatever the organism studied; row order is not kept.

Column: jci-133-164919-s064.xlsx-B_hFCX_DEGs-Unnamed_2
Genes (1495): SIN3B LRRC8B VIRMA PLEKHA3 RB1CC1 EGR3 PRR7 ATP1A1 USP22 UBC GNB1 FN1 FAM193B BLOC1S2 LRP12 SPP1 ZNF708 YWHAZ HTR4 XPO1 IFI27 MAN1A1 PITPNC1 SCG3 GRID1 PPP2R1A AHI1 GALNT7 SEZ6 BASP1 NIPSNAP2 SLIT2 GPHN KCNH7 ALDOA H1-10 SLAIN1 HPS4 LIFR SUSD6 CIRBP PTCHD4 QKI MKNK1 ARF5 CADPS ENO2 ANKS1A HNRNPK RTN3 POGZ PDZD4 GDI1 CD59 KIF1A CDC14B PLXNA2 JARID2 ORMDL1 DDR1 PDCD11 GTF3C1 ST6GAL2 ATP2B2 OSBPL6 SUN2 CYFIP2 RFK CALM1 NKTR LSAMP PHC1 DAZAP2 KANSL1L TENM3 UROD SLC39A9 NUCKS1 DDX17 MT-CO3 PKIA NAMPT SET TMEM184B NOS1AP RORB DNM3 GPR158 DOCK3 RPLP1 KCNIP4 HLF H2AZ2 TRPS1 OPCML WDSUB1 AP2S1 USP54 RHBDD2 ZFYVE16 RALBP1 HOMER1 PHTF2 PMVK URI1 MAN1A2 NLK GPM6B EIF5 NTM JPH3 UQCRC1 GRIA2 OSBP2 P2RX7 USP39 PER2 FNBP1 WWOX RAB3A MAP1A TMEM164 DMD PTK2B ARHGDIA GLIS3 SERF2 MYOM2 FAM53C TRAPPC9 SLC4A4 TENM4 IQSEC3 PCGF5 DDX24 FAM193A MICAL3 COG5 MTMR12 EFHD1 CCDC88A CRLF3 ELOVL2 GOT1 MRPL45 PDE4B SECISBP2L FAM184A ADAMTS2 GRIN2A RETREG1 ARL4C ICA1 SCFD1 UCHL1 FEZ1 RAB28 CARS1 ATAD3B NELL1 ANK2 HS6ST1 MCPH1 ELAVL3 SAT1 SPRYD3 PCDH8 MGAT5 SYN1 ZMYM4 MARCKSL1 THADA SST ZDHHC14 PAK1 TAC1 CNTN3 KIDINS220 LINGO1 LRRC3B SLC12A5 UBB UQCR10 KIF3A PAQR8 SCN9A SLC39A12 ADGRL3 PLCB1 C10orf90 TRAK1 TOM1L1 SLCO1C1 CLIP2 SLIT1 ADARB2 MROH1 CNOT1 HIF3A OLFM1 NDRG2 GABRG2 LRRFIP1 KMT2D AMER2 TRIM9 TAC3 ZNF43 DHRS7 ARPC2 INPP5F MNAT1 NPTX2 COPS2 PAG1 RGS4 SMIM10L2B NRIP3 KALRN LAMP2 PDE4D L2HGDH RNF220 AGAP2 PRKCA GRIK1 TENM2 ARHGEF12 MAML2 FSTL5 RDX REPS1 HACD2 FAIM2 SCD5 COX7A1 RBFOX2 IL1RAP SLC18B1 MAPK4 NUMA1 SEC62 TTBK2 PLXNB1 TUSC3 PGRMC1 NECAB1 ALK PRRT1 NIN SORCS3 GRAMD1B CCDC136 PPP1R1B ELOC ATP6V1E1 ARHGDIG GLCE SGSM1 CAPZB STAT4 HIBCH APOD PRUNE2 FSTL4 TYW1B PNKD ATP5MC1 ESRRG CELF5 CREM BEX1 POLR1D KIAA1217 SNAP25 ME1 PGM3 NPTN NRGN GALNT13 SH3GL3 CHST1 PPP3CA LY6H SH3BGRL2 RABAC1 RAB6B TNRC6A YWHAB STOX2 CREG2 SEZ6L2 PKM OSBPL11 TAGLN3 SEMA3C GFRA2 LDB2 WDR1 NDUFA2 ATP10B CADPS2 PSAP TARBP1 PEBP1 EAF1 CDK18 PRNP CREB5 GABRA2 ST8SIA5 ATP5PF EDEM3 MSI2 SLC14A1 SYNPR KLF7 NETO2 SYT11 NPAS3 KCNQ5 BACH2 PNMA2 CYP46A1 PLD3 EEF1A1 APP HIVEP3 MECP2 SLC7A11 ACTB MLC1 DNAH6 UST FEM1B SATB2 ZNF675 YWHAG SPTBN4 LGR4 SLC17A6 RCAN2 SLC26A3 DPP10 TMEM178A AK1 ELAVL4 SYT1 SEMA6A ADNP ENDOV KHDRBS3 LYNX1 HUNK ZNF383 PPP2R2B CHGB CDH12 DLC1 ZNF710 RTN1 FGF14 FBXL5 ATP8B1 LMNTD1 LRRC27 NUP58 PDE2A CLIP3 GRIK2 WSB2 PAIP1 S100A6 JAZF1 PRKCG SH3YL1 RPL31 CPQ EPB41L4A RNF175 THY1 VPS54 MTFR1 GSN CLTC NR2F1 SEMA4D RNF19B AGO4 MOXD1 ZBTB41 GABARAPL2 UQCRQ EHMT1 PPP1R12B FNDC3A SNCG STARD13 HS3ST5 KTN1 ACTR3B MARK2 GRM8 SON MCHR2 GHR RASD1 SMURF2 GPC5 LUZP2 RNF213 IGSF21 ZNF264 MDH1 OSBPL9 DNMBP EMX2 SEPTIN9 TIMM8B WIF1 TMEM268 SCG5 FTL BAALC DKK3 ERCC6L2 CNGB1 ANKRD49 CLTB TEAD1 SLC38A11 MLF1 OPN3 AKAP6 MSRA MIB1 PLD5 SPECC1 NAPB MYBPC1 MEF2A HS3ST2 IFT25 PHF3 CMIP CACNB2 PTN SPATS2L GNG7 MLLT3 CYTH3 NVL MTUS2 RGS6 GPX1 JPH4 CALN1 YPEL3 SCN1B TMSB10 MT-CO1 KCTD8 MYO1E AKAP9 PREP IRF2 MYO1B ATP2B1 CHD5 PRMT8 EXT1 SLC6A7 GABRA1 REV3L CDYL EEF2 NSF ZDHHC2 TRAP1 CACNG3 PARP6 ATP5F1B EPB41L2 MYL6 PITRM1 CPNE8 ATP6V0B HAGH CAMKV GGA1 RTN4 OSBPL3 PLA2G4C MT-ND2 FBXO2 TMEM108 PCSK1 GALNT2 GARNL3 ITM2C PSMB1 COMMD7 POLDIP2 CAMTA1 MTO1 NRXN3 CCK R3HDM1 CXCL14 CREBRF DDX46 PHF8 PGAP1 BPTF SLC6A1 SCARB2 SLC4A8 GLT1D1 PDE5A ADAM11 SPDYE2 ROBO2 LRMDA MMD2 WWC2 UBE2H RPL3 ATP2A2 SPOCK2 LAMA2 SLC35F1 PLEKHB2 HMGB1 PSMD7 ATP1A3 SIRPA MYT1L MLIP RNF19A DNAJB1 ZNF706 PPIA ARF1 ASIC2 PLCXD3 LGALS1 ARHGEF11 INO80D VDAC3 SLC2A3 OXR1 LPP NDUFAB1 PEA15 PARP8 EHBP1 MRAS MT1E KPNA1 COBL PALM GNAO1 RYR2 RGS2 LDB3 NCAM2 ENO1 KCNJ10 PATJ NDUFA1 ST3GAL6 CDH7 STMN2 CCDC184 ADAM17 DBF4B PDE8B PNMA8A CSRNP3 CUL4A FOXP1 AGAP3 SEPTIN3 NPEPPS PCBP1 SORBS2 VSNL1 RPL37A MAOB CTNNAL1 SPARCL1 ZNF133 BEX2 KCND2 HMCN2 TMEM134 ZNF536 RSRP1 RNF130 EPS8 FBXO44 NCEH1 SPTAN1 DMXL1 GAPDH ELMO1 RASGEF1B STAG1 EVA1C GCFC2 APLP1 TRIM44 TPP1 GABRA5 RPL6 PHLDA3 NUCLEOLIN MTCL1 EID1 ANKRD30B RER1 PTPN1 SLC38A2 VGF SCAPER DENND1A CELF3 NDUFS3 COL21A1 CHRM3 SMS CAMK2B SYNPO MT1M LAGE3 RNF34 MPP7 NUAK1 ARL8A UBE2O TPI1 ARPP19 CACHD1 PTPRO PDE8A WLS PHACTR3 PJA2 CPE MAST1 DEAF1 TMEM132A NTAN1 DOK5 ZBTB38 MRPS34 NDFIP1 CPLX1 LARP1 NEDD4L OLFM2 ITGAX WSB1 TBC1D23 ACVR1B CCNH TRPC5 MAST4 HP1BP3 PLXNA4 GALNT16 CSTF3 CADM1 DACT3 NFASC CSNK1D FTH1 CALM3 ATXN7L3 APC2 C1orf21 SRCIN1 PRKAR2B DCC MTPN IL1RAPL2 NIPAL2 CRH NCDN UBE2D1 RCAN1 TTC39C AK5 GMPR ODR4 UBASH3B ADAMTS19 ACSL3 SRM SQSTM1 SNX27 CDH11 DYNLL2 RASGRF1 ANO4 MVB12B REEP5 MAP1LC3B MICAL2 TNRC6B CAMK2N1 RPL38 FBXO21 SULT4A1 MOG FOXN3 IER5 ABTB1 ZBTB4 PLPPR4 CSNK1E AGPAT3 NRXN1 ATP5F1A EFHD2 EPHB1 MFN2 TIMP2 PIP4K2B RGS7BP PARP1 BRINP1 CTNNA3 ASAP1 SLC22A17 ARL6IP5 ZNF207 ZHX2 SASH1 BIN1 TAB2 L1CAM NECTIN3 PGAM1 EGFR SCRN1 FXR2 EIF4A2 MAPK3 SRRM2 NEFM JUND TAF1 COX4I1 TAFA2 ANKRD26 PDGFRB CDK17 GNAQ RASGRF2 TMTC2 SEMA3A KLHL2 C1orf115 FGF2 SPIN1 FBXW7 LHX6 NACA MAPKBP1 PRICKLE1 SLC39A11 MAP4K5 B2M SMURF1 SLC17A7 LSM14B IDS KLHDC3 CHD6 MED27 FAM107A TSHZ3 SHISA9 ZBTB16 HINT1 CDC5L BMERB1 TOX FMNL2 MPPED2 PSIP1 TNPO2 TMEM132D CAMK2G SNTG1 ZBTB7A FKBP8 GABARAPL1 PSME3 MRTFA GABRA4 CHKA PTPN5 RAPGEF5 PDXK ANKFN1 ZFYVE21 ST3GAL2 TLE5 BRI3BP ATG7 PAPSS1 TMA7 GPR155 BANF1 PDE1C GPX4 OSBPL1A KCNQ3 TSPYL1 VAMP1 ZBTB18 MGAT4C AQP4 CNKSR2 P2RY14 CWC15 KIAA0232 DHX34 MLLT11 MAST3 GALNTL6 SPRED2 RAMP1 TUFM KCNB2 CTSB AK4 CAMK2D ARHGAP24 TMEM167B KIAA1958 ATP8B4 YARS1 TMBIM6 AUTS2 EPB41L3 UBE2K TECPR2 FAM110B SLC8B1 DNAJC9 FOXG1 ARFGEF3 JUN MAPK8IP1 ANKRD11 RIPK1 ASTN2 SSU72 PPP2R2C ZER1 SNRPD3 ARPC1A PCSK5 HNRNPLL PRKD3 ASAH1 TRMT9B MTCH1 ARHGEF4 SERAC1 TUBB MFSD6 PHLDB1 PNISR TMEM196 MACROD2 NCOR1 KCNIP1 UBE2M TMEM245 CCNI BCL2L1 KCNAB2 SLC44A1 SMG6 SEC23A ACAD9 NOL4L GPR107 SLC39A10 PCSK6 KIAA0930 TTLL5 NAV1 VPS13D NWD1 SLCO3A1 KCNK1 USP11 EZH1 TPPP AASDH ATP6V1F PTPRZ1 LTBP1 IQCJ-SCHIP1 FIGN UNC13A GATAD2B SELENOP PRKG1 SYNGR1 DTD1 CATSPER2 CBX6 ABI1 COL26A1 ARHGEF28 SV2A RBMS3 SERPINI1 LDHA TIMP3 PHACTR1 RPS3 CA2 COL5A2 MGST3 ESF1 NBR1 LINGO2 RNF187 BRINP2 ATP1B1 PPIL4 NPLOC4 PDE1A ARHGAP35 PCSK1N RALYL LHFPL3 THSD7A MT-ND5 UBL5 UQCRHL LAPTM4A AAK1 PPM1K ATP6V1B2 TNRC6C CNTNAP5 SIK3 TMTC1 DNAJA1 CRLS1 PDK3 GPC6 TMSB4X DNAJB6 CARNS1 RPS25 RNF40 RPL27A CEP128 SPOCK3 NFIB ROBO1 KLC1 RFTN1 KHDRBS2 ALDH1A2 SYP HSPH1 MAP3K9 NOL4 PLCE1 SNED1 SLC44A5 RLF DAGLA MT2A KCNAB1 RBM25 UPP2 GJB6 COX7C TLN2 MAP2K7 TSPAN5 PAMR1 CELF4 TMEM130 LRFN5 MEF2C DDX25 DNAJA3 SV2B SEZ6L RANBP9 APLP2 GPATCH8 GREM2 NLRP1 ABLIM1 FNIP2 MEIS2 MAMLD1 CDK5R1 APBB1 RBFOX1 XYLT1 PLEKHA7 MT-CYB HS6ST3 PGM2L1 IFIT3 TUBGCP4 MTX2 MTURN PIK3C2A GAS7 IPPK ARHGEF25 NFIA NCS1 OAT USP53 LDLRAD3 NCALD TMEM232 CCDC30 SEMA3B ZBTB20 FZD3 RAB18 OR2L13 SNTB2 ZNF652 MON2 GRIN3A RFX3 ERBIN LY6E ADCY8 PLP1 SCFD2 CLDND1 CLU TMEM59L SLC1A2 MAP7 WBP2 FKBP5 FGF13 RPLP2 MBOAT2 MT-ND4 ELAPOR1 AKAP12 SBNO1 GADD45G NDRG4 VGLL4 TPD52L2 CNTNAP4 FLRT3 GNAS MED13 WDR82 SCP2 PRDX6 ABCB1 SLC25A4 PSD3 CCT8 GAP43 CHN1 PRRT3 CLEC16A EPN2 GPATCH2L CA11 NRG1 CHN2 NPTX1 ADGRB3 NDC1 JMJD1C TCF7L2 TNIK GLUL ZEB1 SIPA1L2 SPEN ERBB4 CALY RNF150 CAMK2A TET3 BAIAP2 PAQR3 BCL2 ITM2B EDIL3 RGCC ZNF385B GNG3 GLYR1 SLC24A3 ACTN1 NISCH KATNIP DNAJC1 TTC3 SYNJ2 KCNJ6 EXOC7 DENND4A PLXDC2 RUNX1T1 SELENOW MBP SCN1A ZYG11B RAB6A BTBD7 IBTK PDE10A SDK1 MAP3K2 NSG2 PTPRE SAMD12 PPARGC1B FKBP2 ITGB8 KCTD16 DNAJB2 KCNH8 EPM2AIP1 ZSWIM6 INA ARPP21 HDAC8 FBXL7 PEAK1 TUBB2B PPARGC1A GJA1 ENOX1 NAA35 BTAF1 RPL14 ZNF83 ALCAM NKAIN2 PLPP4 BRK1 SLC1A3 GRM1 LONRF1 ZBTB11 NMNAT2 TOMM20 DYNLL1 SYT17 CEND1 UQCRB SRSF11 DYNC1I2 SNX29 TOMM22 ELL2 MAML3 PDE4DIP SHPRH UGGT1 TIAM1 SCN3B FAM222B SNAP91 TAFA5 PCP4 SNRNP200 CDC42SE2 FBXO42 RBFOX3 PABPN1 GLDN CDC42EP3 FRS2 CDH20 JAM3 NHSL1 SPRED1 BEX3 HSD17B12 B4GALT2 CYRIA TET2 TLE4 BCAT1 HIPK2 PSME4 PTEN CDC37L1 SCMH1 NACC1 KDM2B MAP2 PLEKHO1 TRPM3 KLHL5 NRCAM PICALM TSC22D1 PPP1R16B GNPDA1 ARHGEF17 CHI3L1 ANLN WRN WDPCP SNU13 PRICKLE2 BLCAP APBB2 DAPK1 RIC8B LMO3 SYF2 NDUFS5 UVRAG PCDH15 DUSP8 MRPL34 ITGB1BP1 SGIP1 KLHL42 CALD1 ATP5IF1 DST HERPUD2 FAM13A BCOR DMTN DSCAML1 ITPK1 AARS1 HEPACAM NEDD4 TMEM126B ARHGAP21 PHLDB2 SH3RF3 COX6C SLC6A11 EPHA6 FAM168B PTK2 MTSS2 TSPAN3 ADCY2 DPY30 LGI1 HNRNPDL TESPA1 TBCK SAMD4B RPL28 IGIP MYO9B CYRIB STXBP1 PLAT SERINC5 SMPD3 ADGRL1 CSRP1 COXFA4 DIRAS2 ACVR1C CCND2 WNK2 LRRK1 TBC1D19 TMX4 TMEM165 MIGA2 PKP4 MYO1D TNFSF13B HNRNPH1 PANK2 PON2 PHF11 COL25A1 TNR MAP3K5 NEFL NDRG3 CXADR INTU JADE2 ARGLU1 KIF26B MT1G HDAC9 SSR1 SYNGR3 MAN1C1 SMAD3 SEPTIN4 ABCA5 GBA2 PPP1R9B ACOT7 GPD2 GRAMD1C PTMA PCM1 CFL1 GSTA4 GRIA4 PDZD2 ZNF703 SECISBP2 YWHAH SH3BP5 GRIP1 DDIT4 HTR2A CADM3 ADCY1 FAM135B GRM3 SYTL4 NEO1 TRA2B LSM6 APC MT-CO2 MORF4L1 SCG2 GPRC5B STMN1 SLIT3 TJP1 DGKG CPM DAPK2 HBS1L CEP85L MID1IP1 CLTA GALNT18 RPH3A PTPRG DENND2A BNIP3 EGR1 SLC30A10 PACRG HOOK1 BSG GNAL GOLGA8B GRM5 LDHB SERINC3 RPL36 NAPEPLD NALF1 NDUFS2 BTBD8 NRP1 SEC22C GRAMD2B FNDC3B PTGES3 CAMK4 SLC23A2 SORCS1 PREPL YY1AP1 ZDHHC20 LRSAM1 LDLRAD4 SEC14L5 SH3KBP1 TASP1 DPP6 PRDX1 RALGAPA2 HLA-A DDX3X RPRD1A WASF1 KIF13A LRPAP1 ZNF428 ATL1 HEPN1 NRN1 RPS4X ARFGAP1 DOCK4 RPL15 KHDRBS1 FRMD4B AP2A2 HSP90AB1 AGAP1 PCDH7 ACO2 ZMYM5 UQCRH COMMD6 N4BP2L2 RPL5 PRKCB GPD1L SRP14 ZNF91 BDNF RPS16 CRY1 DPM1 NRXN2 PID1 TMEFF2 SNCB KCNMA1 TTC19 ART3 GABRG3 TMEM47 CLCN4 UNC5C LHX2 PLEKHH1 TOX2 FMN1 BCAS1 VSTM2L FRAS1 TULP4 QDPR B3GAT2 RPS6KA2 DENND4C GRIN1 SGCD BRAF ZEB2 MACF1 ADAMTS16 TMEM132B ANKS1B CCDC85B MT-ND4L MCU MAPK8IP3 HSPA2 BRINP3 SUMO3 RPS11 CCNY RPS19 LAMP1 MT-ND1 RAPH1 DCLK1 TYW1 NDRG1 CEMIP MAP1B SGCZ RAB11FIP3 ABCA3 RGS12 PREX2 HSP90AA1 BEX4 RGS7 TMEM68 RNPC3 DPYD YWHAE RPL24 MYO16 PNMA3

Column: jci-133-164919-s064.xlsx-C_hFCX_AST-REAC-markers-Unnamed_1
Genes (104): RPL30 RPL11 RPS5 RPLP1 COX4I1 EEF1A1 TUBA1A AGT RPS18 RPS14 RPS23 RPS11 CLU RPS7 CST3 MT-CO1 NMB UBB RPS4X RPL13A FOS RPS9 RPL4 RPL13 S100B H3-3B BTF3 EEF1D SRP14 RPL24 CHCHD2 MT3 RPL10 TSC22D4 BCAN MT1G RPS15 RPL18 FAU RPL23A ITM2C LDHB RPS27A PMP2 GLUL RPS25 RPS29 RPLP2 DBI ID3 MARCKS GFAP RPS13 ENHO RPSA RPS12 RPL29 JUN RPL15 AQP4 RPL10A RPL14 RPS8 RPS2 PARK7 RACK1 RPL32 TPT1 FAM107A B2M GJA1 PRDX1 NDRG2 YBX1 CRYAB RPL35A RPS19 RPS16 APOE RPL19 HES6 MT2A OOEP FTL TUBB2B VIM TMSB4X ID4 SRI CHCHD3 MARCKSL1 H4C3 SCRG1 MT1E RPS24 GSTP1 RPS6 RAMP1 CPE GABARAPL2 RPL5 RPS3 RPL27 RPL8
